Paper: PMC7979819
Gene lists read by software from the paper's tables and supplementary files (Rummagene). Names were converted to human gene symbols, whatever the organism studied; row order is not kept.

Column: 41467_2021_21883_MOESM5_ESM.xlsx-B_Functional_Mutations-Hugo_Symbol
Caption: the incidence and patterns of mutations in a subtype-specific manner (Fig. 2a; Supplementary Data **3**)  Supplementary Data 3
Genes (33): BCAS3, CREBBP, DDX3X, ELP1, EPB41L5, FBXW7, GLI2, GNAS, GSE1, IDH1, KAT6B, KDM6A, KMT2C, KMT2D, LHX1, MRPL55, MYCN, NBAS, NCOR1, PAX6, PIK3CA, PPM1D, PRKAR1A, PTCH1, PTEN, RALGAPA2, SMO, SUFU, TCF4, TP53, XPO1, ZBTB20, ZIC1

Column: 41467_2021_21883_MOESM8_ESM.xlsx-C_SV_Fusions-5Prime_gene
Caption: observed in libraries of non-cancerous brain tissue (Supplementary Figs. 3 and 4; Supplementary Data **6**)  Supplementary Data 6
Genes (557): ABCA1, ABCB5, ACYP2, ADAM10, ADAMTS2, ADGRG2, ADGRV1, ADIPOR2, ADNP2, ADORA2B, AGBL1, AKAP3, AKAP6, AKR7A2, ALCAM, ALDH1A3, ALDH1L1, ALG10, ANAPC16, ANK2, ANKS1B, ANO3, AP2A1, APC2, APPBP2, ARFGEF1, ARHGAP42, ARHGEF10L, ARHGEF7, ARID4B, ARID5B, ARRDC2, ASAP1, ASCC1, ASIC2, ATF6, ATF7IP, ATP23, ATP2B1, ATP2B2, ATP2C1, ATP5IF1, ATP6V1A, ATP8A1, ATR, AUNIP, B3GALT1, BBX, BCAS3, BCL2, BCL2A1, BEND4, BEST3, BICRAL, BIRC6, BLM, BMP8B, BMPR2, BOC, BOK, BORCS5, BRAF, BRPF1, BTBD10, BTG3, C14orf132, C18orf54, C19orf25, C1orf21, C2orf76, C4BPA, C4BPB, CA10, CACHD1, CACNA1E, CACNA2D1, CACNB1, CACNG4, CALR, CAP1, CAPN14, CAPZB, CARHSP1, CASK, CBLB, CCDC158, CCDC60, CCDC7, CCDC80, CCDC93, CCND2, CCNK, CCSER1, CD302, CD99, CDC50A, CDH2, CDK12, CDK6, CDYL2, CEACAM7, CENPP, CEP85L, CFAP221, CFAP44, CFAP57, CGNL1, CHD4, CHD9, CHST9, CLASP1, CLCN5, CLDND1, CLMN, CLPX, CLTC, CLYBL, CNTN5, CNTNAP3B, CNTNAP5, COL4A2, COLEC12, COP1, CPE, CR1, CSMD1, CSPP1, CTDSPL, CTNNA1, CTNNA2, CTNND1, CTTNBP2, CYP17A1, CYRIA, CYRIB, DAAM1, DARS1, DAW1, DCAF8L2, DDX1, DERL2, DGKG, DHRS13, DIAPH2, DLGAP2, DMXL1, DNAJC13, DNM3, DOCK11, DOCK9, DPP6, DPP9, DPPA4, DTNA, DYSF, DZIP3, EEFSEC, EFTUD2, EHF, EIF1B, EIF2B3, EIF4B, EIF4G3, EMC4, ENTPD4, EPB41L5, EPC1, EPN2, ERC1, EXOC7, EYA1, EZH2, FAM107B, FAM135A, FAM13C, FAM156A, FAM20A, FAM228B, FAM76A, FAM81A, FBN2, FBP1, FBXL7, FBXO16, FGF6, FHOD3, FLCN, FLOT2, FNDC3A, FOCAD, FOXJ3, FRA10AC1, FRMPD4, FUT8, FXYD1, FYN, GAB2, GALNT1, GALNT14, GAREM1, GARRE1, GAS6, GCFC2, GDPD1, GHR, GIGYF2, GKAP1, GLI2, GLIS3, GNAI1, GNB5, GNG4, GNPTAB, GPC5, GPC6, GPR156, GPR173, GPR37L1, GRIA3, GRK3, HCAR1, HEXD, HIBCH, HIPK2, HMG20B, HMSD, HNRNPH3, HOOK2, HS6ST3, HSD17B6, HSPA9, HUS1, HUWE1, IFT57, IGLON5, IGSF11, INIP, IQSEC2, IRAK2, ITCH, ITGB5, ITGB6, JAK2, JHY, JMJD1C, KCNAB2, KCTD10, KCTD2, KDM5B, KDM5C, KDM6A, KHDC1, KIAA1958, KIF3C, KIF5B, KLHL29, KRT8, KSR1, LAPTM4A, LARP4, LARP7, LBH, LHX4, LIMS2, LMBRD2, LONP2, LRP1B, LRP6, LRRC28, LRRC49, LRRC4C, LRRC8A, LRRFIP2, LSAMP, LUC7L3, LY75, LY75-CD302, LYSMD2, MACF1, MAP3K2, MAP3K3, MAP3K7, MAPK8IP1, MARK1, MAST1, MAZ, MB21D2, MCM6, MDM2, MDN1, MED12L, MED24, MEGF8, MEIS3, METAP1D, MFSD1, MGAT4C, MICU2, MLLT6, MLXIP, MPRIP, MRPL1, MRPL19, MRPS6, MSI2, MSMB, MSTO1, MTDH, MTERF1, MTF1, MTUS1, MVK, MYCL, MYH3, MYO16, MYO9B, NACA, NALF1, NAP1L1, NAPB, NAV2, NBAS, NCKAP5, NCOR1, NCS1, NEFM, NEGR1, NEIL2, NELL1, NF1, NFASC, NFAT5, NFYC, NIFK, NINJ2, NKAIN1, NLK, NLRC4, NMD3, NOL4, NOL4L, NPC1, NPHP4, NR2C2, NRG1, NUBPL, NUCB2, NXPE3, ONECUT2, OTX1, PAGR1, PAPSS1, PARD3, PARP1, PAXBP1, PBX3, PCCA, PCNP, PDE4D, PDZD4, PEA15, PFKFB2, PHF2, PHF21A, PHLDB2, PID1, PIGL, PIGS, PIK3C3, PIKFYVE, PINK1, PKD1L1, PLCXD2, PLCXD3, PLEKHO2, PLN, POLA1, PPFIA2, PPIE, PPIH, PPM1D, PPM1E, PPP1R15B, PPP4R3B, PPRC1, PRC1, PRKX, PRPF6, PTCH1, PTMA, PTPN4, PTPN9, PTRH2, PUM1, PUM2, R3HDM1, R3HDM2, RAB21, RALGAPA2, RAPGEF4, RARB, RARRES1, RBFOX3, RBM34, REDIC1, RFX3, RGMB, RIC3, RLF, RMP64, RNF122, ROBO1, ROCK1, ROGDI, RORB, RPS24, RPS6KB1, RPTOR, RTKN2, RUFY3, RUNX2, SAMD4A, SAP130, SBNO1, SCAF8, SCARB2, SCO1, SCRN3, SCTR, SCUBE2, SENP3, SESTD1, SETD5, SEZ6L, SGCZ, SH3BP4, SH3RF3, SHBG, SHISA6, SIPA1L3, SKAP1, SKIC3, SKIL, SLC11A2, SLC17A6, SLC24A5, SLC47A1, SLC5A3, SLC66A1, SLC6A5, SLC9C1, SMARCD1, SMC3, SMC6, SMG8, SNX30, SOAT2, SPECC1, SPICE1, SPOP, SPOPL, SPRED1, SPRN, SPTBN1, SRCIN1, SRRM4, ST3GAL3, STAG1, STAG2, STK33, STRN, SUCO, SUFU, SULF2, SUPT3H, SWT1, SYT15, SYTL2, TANC1, TBC1D16, TBC1D22A, TBL1XR1, TCF12, TDRD12, TECTB, TENM4, TFCP2L1, THEMIS, THSD7B, TIMM22, TLK1, TMED9, TMEM132D, TMEM185B, TMEM201, TMOD2, TMPRSS7, TMSB4X, TNKS, TP53, TRAK1, TRAPPC1, TRAPPC8, TRHDE, TRIM16, TRIM37, TRPM8, TSC22D1, TSN, TSPAN7, TUBD1, TULP3, TXNRD3, UBTD1, UGGT2, UGT1A1, UGT1A10, UNC13B, UQCR10, USF3, USP1, USP32, USP42, UTP18, VASH1, VAT1L, VMP1, VPS37B, VPS41, WDFY2, WDPCP, WDR20, WDR33, WDTC1, WNK2, WSCD1, XIRP2, XRCC2, YPEL5, YY1AP1, ZACN, ZBTB20, ZC3H4, ZFPM2, ZMAT4, ZMYM3, ZNF346, ZNF423, ZNF438, ZNF44, ZNF490, ZNF551, ZNF577, ZNF800, ZNF837, ZNRF3, ZPLD1

Column: 41467_2021_21883_MOESM8_ESM.xlsx-C_SV_Fusions-3Prime_gene
Caption: observed in libraries of non-cancerous brain tissue (Supplementary Figs. 3 and 4; Supplementary Data **6**)  Supplementary Data 6
Genes (558): AADACL2, ADGRG2, ADGRG7, ADIPOR2, ADORA2B, ADPRM, AGPS, AGTPBP1, AKAP19, AKAP3, AKAP6, AKIP1, AKR1B15, AKR7A2, AKR7A3, AKT3, ALDH1L1, ALKBH5, ANKRD29, ANKS1B, ANO10, ANO3, ANXA7, AP1AR, AP2A1, AP2B1, APBB2, APPBP2, ARFGEF1, ARID4B, ARID5B, ASAP1, ATF7, ATP2B2, ATP2B4, ATP6V1A, ATP8A1, ATR, AUNIP, B3GALT1, B3GAT2, BBX, BCAS3, BCL2, BCL2A1, BEND4, BEST3, BIRC6, BLM, BMP8B, BMPR2, BOC, BOK, BORCS7, BRIP1, BRPF1, BTG3, C14orf132, C18orf54, C2orf76, C4BPB, C8orf34, CA10, CAB39L, CACHD1, CACNA1E, CACNA2D1, CALR, CAMSAP2, CARD11, CARHSP1, CASK, CBLB, CCDC191, CCDC60, CCDC7, CCDC80, CCDC91, CCDC93, CCNA2, CCND2, CCNY, CD177, CD200R1, CD96, CDC50A, CDH1, CDH2, CDK6, CDKAL1, CEACAM7, CENPP, CEP170, CEP85L, CFAP221, CFAP276, CFAP299, CFAP44, CFAP57, CGNL1, CHCHD6, CHD9, CHST9, CLASP1, CLCN5, CLEC2B, CLTC, CLYBL, CNOT3, CNOT6, COL5A1, CPNE4, CPQ, CR1, CSPP1, CTDSPL, CTNNA1, CTNNA2, CTPS1, CTSK, CUL9, CWC25, CYRIA, DAAM1, DAP3, DARS1, DAW1, DBI, DCAF8L2, DCC, DEFB123, DGKG, DHX36, DIAPH2, DLG2, DLGAP2, DNAH2, DOCK11, DPP6, DPP9, DPPA2, DPPA4, DPY19L3, DRD3, DSC1, DTNA, DYSF, EBNA1BP2, EFTUD2, EHF, EIF1B, EIF2B3, EIF3E, EIF4A3, EIF4B, EIF4G3, EPB41L5, EPN2, ERCC3, ERCC6L, FAM135A, FAM156A, FAM162A, FAM20A, FAM228A, FAM228B, FAM241A, FAM76A, FAM81A, FANCC, FBXO46, FBXW9, FGF23, FGF6, FHOD3, FLCN, FLOT2, FMR1, FOCAD, FOXJ3, FXYD1, GAB2, GABPA, GALNT1, GALNT18, GAP43, GAREM1, GAS2, GAS6, GBE1, GCFC2, GDPD1, GIGYF2, GLA, GLI2, GLIS3, GMEB2, GNAI1, GNAS, GNG4, GNL3L, GNPTAB, GPC3, GPC5, GPR156, GPR37L1, GRAMD1C, GRIA3, GRM3, GSK3B, HEATR1, HEXD, HIF1A, HIPK2, HLCS, HMG20B, HMGB3, HMSD, HNRNPH1, HOOK2, HOXA5, HS6ST3, HSD17B6, HYDIN, IARS2, IFNGR2, IFT57, IGF2, IGLL5, IMMP2L, INIP, IQSEC2, IRAK2, IRS2, ITGB5, ITGB6, JAK2, JUP, KANSL1, KCNAB1, KCNAB2, KCNJ12, KCTD10, KCTD2, KDM5C, KDM6A, KIF3C, KLF13, KLF7, KLHL29, KLHL3, KRT39, KRT8, LAMB1, LAPTM4A, LARP4, LARP7, LBH, LCORL, LDB1, LDLRAD4, LGI4, LHX4, LOC102724197, LONP2, LRP1B, LRRC28, LRRC8A, LRRIQ1, LSAMP, LSM14A, MAP2K4, MAP3K3, MAP9, MARCO, MAST1, MAT2A, MAU2, MCTP1, MDM2, ME3, MED17, MED24, MLLT6, MLXIP, MPRIP, MRTO4, MSC, MSI2, MSMB, MSRB3, MTERF1, MTF1, MTFR2, MTUS1, MVK, MYCL, MYO15B, MYO16, NACA, NAP1L1, NAPB, NAV2, NBAS, NCKAP5, NCOR1, NCOR2, NCS1, NDRG1, NECAP1, NEGR1, NEIL2, NELL1, NF1, NFYC, NIFK, NLGN4X, NLGN4Y, NLK, NLRP1, NME9, NOL4, NOL4L, NONO, NPC1, NUBPL, NUP133, NUP98, OR2A12, OR2A2, ORC4, OTC, OTX1, PAX6, PBLD, PBX4, PCCA, PDCD6IP, PFDN2, PFKFB2, PHF2, PHF21A, PHKA2, PHLDB2, PHTF2, PIGC, PIGL, PIK3C3, PIN4, PINK1, PITPNM2, PKD1L1, PLEKHM3, PLEKHO2, PLN, POGLUT3, POLE2, POU6F2, PPIE, PPM1E, PPP1R15B, PPP2CB, PPP4R3B, PPP4R4, PPRC1, PRB1, PRB2, PRKAB1, PRKAR1A, PRR11, PRR4, PSEN1, PSMD9, PTCH1, PTPN4, PTRH2, PUM1, PUM2, QPCTL, QTRT2, R3HDM2, RAB21, RABEPK, RAI1, RALB, RALGAPA2, RALGPS1, RAPGEF4, RARB, RARRES1, RBFOX3, RBM34, RCAN1, RCN2, REV1, RFX3, RGMB, RHOT1, RLF, RNF122, RNF125, RNF220, ROBO1, ROBO4, ROCK1, RORB, RPL24, RPL36A-HNRNPH2, RPN2, RPS18, RPS6KB1, RSF1, RTKN2, RTTN, RUFY3, SAMD4A, SAP130, SAP30BP, SCAF8, SCARB2, SCMH1, SCN10A, SCN4A, SCRN3, SCTR, SENP7, SERBP1, SERPINB3, SESTD1, SETD5, SGCZ, SH3RF3, SHH, SHLD2, SKAP1, SKIL, SLC11A2, SLC12A7, SLC13A2, SLC66A1, SLC6A5, SLC9A9, SMAP2, SMARCD1, SMARCE1, SMC6, SMG8, SNRNP35, SNRPD2, SNRPE, SNX30, SPATA20, SPECC1, SPICE1, SPOP, SPRN, SRCIN1, SREBF1, SRF, SRRM4, SRSF12, STARD6, STK33, STRN, STXBP1, SUFU, SUGP1, SULF2, SUPT3H, SYCE1, TAGLN3, TANC1, TARBP1, TBC1D16, TBL1XR1, TBX4, TCF12, TEAD4, TECTB, THEMIS, THSD7B, TIGAR, TIMM22, TLK1, TMEM132D, TMEM201, TMEM222, TMEM41B, TMOD2, TMTC4, TNKS, TNPO2, TNRC6B, TNS3, TP53, TP63, TPP2, TRAPPC8, TRHDE, TRIM37, TRIP4, TRPM8, TSPAN7, TSPAN9, TTC39C, TULP3, TYMS, UBAC2, UBQLN1, UBTD1, UGGT2, UGT1A1, UGT1A10, UNC13B, UPK1B, UROC1, USF3, USP30, USP32, UTP18, VAV3, VMP1, VRK3, WDPCP, WDR33, WDR46, WDR5, WDTC1, WIPI2, WNK2, WRN, XPR1, XRCC2, YBX1, YIPF4, YPEL2, YY1AP1, ZACN, ZBTB20, ZC3H4, ZDHHC21, ZFAND3, ZFPM2, ZMAT4, ZNF101, ZNF134, ZNF257, ZNF287, ZNF345, ZNF346, ZNF423, ZNF438, ZNF490, ZNF577, ZNF592, ZNF837, ZNRF3, ZRANB3

Column: 41467_2021_21883_MOESM10_ESM.xlsx-A_alpha-Gene1_symbol
Caption: rare Shh-MB driver genes, and their patterns of mutual exclusivity (Supplementary Data 7 and **8**)  Supplementary Data 8
Genes (90): AGTR1, ALG1L2, ALKBH5, APPBP2, ATPAF2, ATR, BAZ1A, BCAS3, BIRC2, BIRC3, BRMS1L, CAP1, CENPV, CEP126, CFAP300, CFL2, CLRN1, COMMD2, DCUN1D5, DIPK2A, DLG1, DRG2, DYNC2H1, EAPP, EIF2A, ELP1, EPB41L5, EXO5, FAM177A1, FIGNL1, FLII, FNBP1, GID4, GLI2, HLTF, HMCN2, MAP2K3, MED9, MFSD2A, MINDY4B, MMP10, MMP12, MMP13, MMP20, MMP8, MYCL, NCOR1, NCS1, NFKBIA, PEMT, PGR, PIGW, PLSCR2, PPIE, PPP2R3C, PPT1, PRORP, PSMA6, PTCH1, RASD1, RIMS3, RLF, RNF13, RUBCN, SELENOT, SERP1, SHMT1, SIAH2, SMAP2, SNX6, SPTSSA, TBC1D3G, TFDP2, TFRC, TMCO2, TMEM123, TOM1L2, TOP3A, TP53, TRIT1, TRPC1, U2SURP, UBXN7, XRN1, YAP1, ZFP69, ZFP69B, ZMPSTE24, ZNF684, ZNHIT3

Column: 41467_2021_21883_MOESM10_ESM.xlsx-A_alpha-Gene2_symbol
Caption: rare Shh-MB driver genes, and their patterns of mutual exclusivity (Supplementary Data 7 and **8**)  Supplementary Data 8
Genes (97): AGTR1, ALG1L2, ALKBH5, APPBP2, ATPAF2, ATR, BAZ1A, BCAS3, BIRC2, BIRC3, BRMS1L, CAP1, CCDC82, CEP126, CFAP300, CFL2, CLRN1, COMMD2, DCUN1D5, DDX3X, DHRS11, DIPK2A, DLG1, DRG2, DYNC2H1, EAPP, EIF2A, ELP1, EXO5, FAM177A1, FLII, FNBP1, GID4, GK5, GLI2, GPR107, HLTF, HMCN2, MAP2K3, MED9, MFSD2A, MIEF2, MINDY4B, MMP10, MMP12, MMP13, MMP20, MMP27, MMP8, MYCL, MYCN, NCOR1, NCS1, NFKBIA, PEMT, PGR, PIGW, PLSCR2, PPIE, PPM1D, PPP2R3C, PPT1, PRORP, PSMA6, PTCH1, RASD1, RIMS3, RLF, RNF13, SELENOT, SERP1, SHMT1, SIAH2, SMAP2, SPTSSA, SREBF1, SRP54, TFDP2, TFRC, TMCO2, TMEM123, TOM1L2, TOP3A, TP53, TRIT1, TRPC1, TSC22D2, U2SURP, UBXN7, XRN1, YAP1, ZFP69, ZFP69B, ZIC1, ZMPSTE24, ZNF684, ZNHIT3

Column: 41467_2021_21883_MOESM10_ESM.xlsx-C_gamma-Gene1_symbol
Caption: rare Shh-MB driver genes, and their patterns of mutual exclusivity (Supplementary Data 7 and **8**)  Supplementary Data 8
Genes (6): ELP1, FNBP1, HMCN2, NCS1, SMO, SUFU

Column: 41467_2021_21883_MOESM10_ESM.xlsx-C_gamma-Gene2_symbol
Caption: rare Shh-MB driver genes, and their patterns of mutual exclusivity (Supplementary Data 7 and **8**)  Supplementary Data 8
Genes (7): FNBP1, GPR107, HMCN2, NCS1, PTCH1, SMO, SUFU

Column: 41467_2021_21883_MOESM10_ESM.xlsx-D_delta-Gene1_symbol
Caption: rare Shh-MB driver genes, and their patterns of mutual exclusivity (Supplementary Data 7 and **8**)  Supplementary Data 8
Genes (33): ALG1L2, BAZ1A, BRMS1L, CFL2, CREBBP, DDX3X, DIPK2A, DTD2, EAPP, FAM177A1, FBXO45, FBXW7, FNBP1, GNAS, HMCN2, HPS3, KAT6B, NCBP2, NCS1, NFKBIA, PIGW, PIK3CA, PPP2R3C, PRORP, PSMA6, PTCH1, SMO, SNX6, SPTSSA, STRN3, TBC1D3G, XRN1, ZNHIT3

Column: 41467_2021_21883_MOESM10_ESM.xlsx-D_delta-Gene2_symbol
Caption: rare Shh-MB driver genes, and their patterns of mutual exclusivity (Supplementary Data 7 and **8**)  Supplementary Data 8
Genes (35): APPBP2, BAZ1A, BRMS1L, CFL2, CREBBP, DDX3X, DHRS11, EAPP, FAM177A1, FBXO45, FBXW7, FNBP1, GK5, GLI2, GPR107, GSE1, HMCN2, HPS3, KAT6B, LHX1, NCBP2, NCS1, NFKBIA, PIGW, PPP2R3C, PRORP, PSMA6, PTCH1, SMO, SPTSSA, SRP54, TSC22D2, XPO1, XRN1, ZNHIT3

Column: 41467_2021_21883_MOESM10_ESM.xlsx-E_all-Gene1_symbol
Caption: rare Shh-MB driver genes, and their patterns of mutual exclusivity (Supplementary Data 7 and **8**)  Supplementary Data 8
Genes (198): ACAA1, ACP1, ADAM8, ADCY3, ADI1, AGTR1, AKIRIN1, ALG1L2, ALKBH5, APPBP2, ASAP2, ASXL2, ATPAF2, ATR, BAZ1A, BCAS3, BIRC2, BIRC3, BRMS1L, CAP1, CCDC82, CCND2, CENPO, CENPV, CEP126, CFAP300, CFAP46, CFL2, CHSY1, CITED4, CLRN1, COMMD2, CPSF3, CREBBP, CTDSPL, CYP2E1, DCUN1D5, DDX3X, DHRS11, DIPK2A, DLG1, DOCK1, DRG2, DTD2, DTNB, DYNC2H1, EAPP, ECHS1, EIF2A, EIPR1, ELP1, EPB41L5, EXO5, EXOG, FAM177A1, FBXO45, FBXW7, FIGNL1, FKBP1B, FLII, FNBP1, FYTTD1, GATB, GID4, GJA9, GK5, GLI2, GLIS3, GNAS, GOLGA4, GPR107, GSE1, HADHA, HECTD1, HERPUD2, HEYL, HIRIP3, HLTF, HMCN2, HPS3, IAH1, IDH1, INPP5A, ITGB1BP1, KAT6B, KCTD13, KDM6A, KIDINS220, KIF22, KMT2C, KMT2D, LHX1, LRCH3, MAP2K3, MBIP, MBOAT2, MCRS1, MED9, MFSD2A, MIEF2, MINDY4B, MMP10, MMP12, MMP13, MMP20, MMP27, MMP8, MTG1, MYCL, MYT1L, NBAS, NCBP2, NCBP2AS2, NCOA1, NCOR1, NCS1, NFKBIA, NT5C1A, PAK2, PAOX, PCYT1A, PEMT, PGR, PIGW, PIK3CA, PIP5K1A, PLCD1, PLSCR2, PPIE, PPP2R3C, PPP4C, PPT1, PRKAG1, PRKAR1A, PRORP, PSMA6, PTCH1, PTEN, RAB10, RASD1, RIMS3, RLF, RNASEH1, RNF13, RNF168, RPL35A, RUBCN, SELENOT, SENP5, SERP1, SEZ6L2, SHMT1, SIAH2, SLC22A13, SLC22A14, SMAP2, SMO, SNX6, SPRN, SPTSSA, STRN3, SUFU, SYCE1, TAF1B, TAOK2, TBC1D3G, TCF4, TFCP2, TFDP2, TFRC, TLCD3B, TMCO2, TMEM123, TOM1L2, TOP3A, TP53, TPO, TRAPPC12, TRIM28, TRIT1, TRPC1, TSC22D2, TUBGCP2, U2SURP, UBXN2A, UBXN7, WDCP, WDR53, XPO1, XRN1, YAP1, YWHAQ, ZBTB20, ZFP69, ZFP69B, ZMPSTE24, ZNF684, ZNHIT3

Column: 41467_2021_21883_MOESM10_ESM.xlsx-E_all-Gene2_symbol
Caption: rare Shh-MB driver genes, and their patterns of mutual exclusivity (Supplementary Data 7 and **8**)  Supplementary Data 8
Genes (210): ACAA1, ACP1, ADAM17, ADAM8, ADCY3, ADI1, AGTR1, AKIRIN1, ALG1L2, ALKBH5, APPBP2, ASAP2, ASXL2, ATPAF2, ATR, BAZ1A, BCAS3, BIRC2, BIRC3, BRMS1L, CAP1, CCDC82, CCND2, CENPO, CENPV, CEP126, CFAP300, CFAP46, CFL2, CHSY1, CITED4, CLRN1, COMMD2, CPSF3, CREBBP, CTDSPL, CYP2E1, DCUN1D5, DDX3X, DHRS11, DIPK2A, DLG1, DNMT3A, DOCK1, DRG2, DTD2, DTNB, DYNC2H1, EAPP, ECHS1, EFR3B, EIF2A, EIPR1, ELP1, EPB41L5, EXO5, EXOG, FAM177A1, FBXO45, FBXW7, FIGNL1, FKBP1B, FLII, FNBP1, FYTTD1, GID4, GJA9, GK5, GLI2, GNAS, GOLGA4, GPR107, GSE1, HADHA, HECTD1, HEYL, HIRIP3, HLTF, HMCN2, HPS3, IAH1, INPP5A, ITGB1BP1, KAT6B, KCTD13, KDM6A, KIDINS220, KIF22, KLHL29, KLLN, KMT2C, KMT2D, KPNA2, LHX1, LRCH3, LRRC28, MAP2K3, MAZ, MBIP, MBOAT2, MCRS1, MED9, MFSD2A, MIEF2, MINDY4B, MMP10, MMP12, MMP13, MMP20, MMP27, MMP8, MTG1, MYCL, MYCN, MYT1L, NBAS, NCBP2, NCBP2AS2, NCOA1, NCOR1, NCS1, NFKBIA, NT5C1A, OXSR1, PAK2, PAOX, PAX6, PCYT1A, PEMT, PGR, PI4KB, PIGW, PIK3CA, PLCD1, PLSCR2, PPIE, PPM1D, PPP2R3C, PPP4C, PPT1, PRKAG1, PRKAR1A, PRORP, PSMA6, PTCH1, PTEN, PXDN, RAB10, RASD1, RIMS3, RLF, RNASEH1, RNF13, RNF144A, RNF168, RPL35A, RRAGC, RUBCN, SELENOT, SENP5, SERP1, SEZ6L2, SHMT1, SIAH2, SLC22A13, SLC22A14, SMAP2, SMO, SNTG2, SPRN, SPTSSA, SREBF1, SRP54, STRN3, SUFU, SYCE1, TAF1B, TAOK2, TBC1D3G, TFCP2, TFDP2, TFRC, TLCD3B, TMCO2, TMEM123, TOM1L2, TOP3A, TP53, TPO, TRAPPC12, TRIM28, TRIT1, TRPC1, TSC22D2, TUBGCP2, U2SURP, UBXN7, WDCP, WDR53, XPO1, XRN1, YAP1, YWHAQ, ZFP69, ZFP69B, ZIC1, ZMPSTE24, ZNF511, ZNF684, ZNHIT3
